Paper: PMC9082376
Gene lists read by software from the paper's tables and supplementary files (Rummagene). Names were converted to human gene symbols, whatever the organism studied; row order is not kept.

Column: ACN3-9-633.nxml--Genes
Caption: Chaperone‐related genes (8/33, 24.2%) including HSPB**1**  The clinical and mutational features of dHMN in the index patients with genetic diagnosisHSPB1HSPB8AARS1GARS1MARS1DYNC1H1DNM2NEFHSLC5A7MFN2SORDMMEATP7ALRSAM1MPZNOTCH2NLCDNAJB2HARS1REEP1BICD2BSCL2ATXN2
Genes (22): AARS1, GARS1, ATP7A, BSCL2, ATXN2, BICD2, HSPB1, REEP1, HARS1, MPZ, MFN2, DNM2, LRSAM1, DYNC1H1, NEFH, SLC5A7, HSPB8, SORD, NOTCH2NLC, MME, MARS1, DNAJB2
